Gene lists read by software from the paper's tables and supplementary files (Rummagene). Names were converted to human gene symbols, whatever the organism studied; row order is not kept.

Genes (25): FGGY, SRSF4, ME1, RERE, LUZP2, IMMP2L, KDM6A, LPAR3, VAMP3, RIMS1, CDYL2, DOCK1, STK40, LDLR, ABHD2, TTC6, ARHGEF12, CCDC40, MAN1A2, ILKAP, TMPRSS2, RAB6A, TBC1D1, BARD1, KCNN2
Column: Table2.xlsx-Foglio1-gene_ids

Genes (28): RAB6A, TTN, TBC1D1, LPAR3, ARHGEF12, IMMP2L, FGGY, KCNN2, TMPRSS2, BARD1, MAN1A2, STK40, LDLR, ILKAP, TTC6, ABHD2, DOCK1, LUZP2, RIMS1, ME1, PCDH11Y, RERE, SANBR, CDYL2, KDM6A, VAMP3, CCDC40, SRSF4
Column: Table2.xlsx-Foglio1-gene_name

Genes (6): ARHGEF12, LDLR, ME1, VAMP3, ABHD2, BARD1
Column: Table4.xlsx-Worksheet-Genes

Paper: PMC11850525
